Gene lists read by software from the paper's tables and supplementary files (Rummagene). Names were converted to human gene symbols, whatever the organism studied; row order is not kept.

Genes (53): BDP1, BRCA1, BRF1, BRF2, CEBPB, CHD2, CTCF, E2F1, E2F4, E2F6, ELK1, ELK4, EP300, FOS, GTF2F1, GTF3C2, H2AZ1, HCFC1, IRF3, JUN, JUND, KAT2A, MAFK, MAX, MAZ, MXI1, MYC, NFYA, NFYB, NR2C2, NRF1, POLR2A, POLR3A, PRDM1, RAD21, RCOR1, RFX5, SMARCA4, SMARCB1, SMARCC1, SMARCC2, SMC3, STAT1, STAT3, SUPT20H, TAF1, TBP, TCF7L2, USF2, ZKSCAN1, ZNF143, ZNF274, ZZZ3
Column: supp_gr.230300.117_Supplemental_Table_S2.docx-0-
Caption: Supplemental Material

Paper: PMC6169886
